Source: Rummagene, which extracts columns of genes from supplementary tables. Genes are given as human symbols even where the study used another organism, and not in the table's order.

Genes (59): ADAR BST2 CISH CMPK2 DDX60 DHX58 DTX3L EIF2AK2 EPSTI1 HELZ2 HERC6 IFI16 IFI35 IFI44 IFI44L IFI6 IFIH1 IFIT1 IFIT3 IFIT5 IFITM1 IRF7 IRF9 ISG15 LAP3 LGALS9 LGALS9B LGALS9C LY6E MLKL MX1 MX2 N4BP1 NLRC5 OAS1 OAS2 OAS3 PARP10 PARP14 PARP9 PLSCR1 RFPL2 RIGI RSAD2 SAMD9 SAMD9L SAMHD1 SHFL SLC15A3 SP100 SP110 STAT1 STAT2 TMEM140 TRIM14 TRIM22 TRIM25 USP18 XAF1
Column: pone.0036448.s006.xls-Sheet1-Unnamed_1
Caption: and untreated tumours identified 63 differentially expressed probe sets (61 up-regulated and 2 down-regulated, **Table S2**)  Differentially expressed probe sets/genes in prolactin treated vs. untreated parathyroid tumors. (XLS)  Click here for additional data file

Paper: PMC3350524
